Paper: PMC4994235
Source: Rummagene, which extracts columns of genes from supplementary tables. Genes are given as human symbols even where the study used another organism, and not in the table's order.

Column: 12931_2016_418_MOESM1_ESM.docx-0-Gene_Symbol
Genes (63): ABCE1 AGPAT4 ANKZF1 ARRDC3 ATF3 BCL2L11 CASP8AP2 CDKN1B CHD2 CHMP1B COL8A1 CTH DDIT4 DDX3X DLL4 DUSP1 DUSP6 EDN1 FOSB FOSL1 FOXP2 GADD45B GEM GLUD1 GPCPD1 HBEGF HMGA2 HOXA5 HSPA4L ID1 INSIG1 IPMK IQCN MAP2K6 MAP3K8 MGST3 MXI1 NCOA5 NFIL3 NR4A1 NR4A2 NR4A3 OAF OTUD1 PHF10 POT1 REL RGS2 RNF122 SESN1 SESN2 SIK1 SLC20A1 SOCS3 SPRY4 TBX5 TNFSF15 TUBE1 USP49 ZNF10 ZNF331 ZNF627 ZNF844
